Paper: PMC7282096
Source: Rummagene, which extracts columns of genes from supplementary tables. Genes are given as human symbols even where the study used another organism, and not in the table's order.

Column: 12974_2020_Article_1858.nxml--Antibodies
Caption: of 2 min at 95 °C, followed by 40 cycles of 95 °C for **3**  Primer sequences used for real-time quantitative PCR experimentsGAPDHIL-1βΙL-6CCL2CCR2
Genes (6): CD86, CCR2, PTPRC, CX3CR1, CSF1R, MRC1
